Paper: PMC9349146
Gene lists read by software from the paper's tables and supplementary files (Rummagene). Names were converted to human gene symbols, whatever the organism studied; row order is not kept.

Column: 432_2022_Article_4029.nxml--Gene_name
Caption: of selected genes was quantified using TaqMan® Assays labelled with FAM-MGB (ThermoFisher Scientific) (Table **1**)  List of TaqMan® assaysPPIAGUSBGAPDHACTbNFKBIZRELARELBDLG2IL-1BIL-6BCL2BAXFOXO3STAT3
Genes (12): NFKBIZ, FOXO3, GUSB, BAX, IL6, RELB, RELA, STAT3, GAPDH, DLG2, BCL2, PPIA
